Source: Rummagene, which extracts columns of genes from supplementary tables. Genes are given as human symbols even where the study used another organism, and not in the table's order.

Genes (16): FAU, HTR1E, RPS13, RPS15, RPS16, RPS17, RPS18, RPS19, RPS21, RPS23, RPS24, RPS25, RPS26, RPS27, RPS28, RPS29
Column: main.nxml--Zone
Caption: this article provide details on the spatial variation of phytoplankton in Malacca Straits (MS) (**Table 1**)  Location of sampling stationsMiddle MSS8S9S10S11S12S13S14S15S16S17S18S19North MSS21S22S23S24S25S26S27S28S29S30S31

Paper: PMC7921452
